Source: Rummagene, which extracts columns of genes from supplementary tables. Genes are given as human symbols even where the study used another organism, and not in the table's order.

Genes (12): HPRT1, B2M, CSNK2A2, ACTB, CYC1, PAK1IP1, GAPDH, AP3D1, UBC, HTATSF1, SDHA, CDC40
Column: wellcomeopenres-6-20390.nxml--Gene_name; wellcomeopenres-6-20390.nxml--Unnamed_5
Caption: heads and forelimbs alone (see Methods). When combined in this fashion ( Figure 8, **Table 7**)  Integrated ranking.Reference genes ranked by geometric mean of geNorm, dCt, Bestkeeper and Normfinder scores. Genes with stability values >0.5 –poor scoring candidates- are indicated by italicsEIF4A18SHTATSF1ACTBAP3D1CDC40UBCRPL13aPAK1IP1GAPDHCSNK2A2SDHACYC1HPRT1B2M

Genes (10): CYC1, ACTB, SDHA, GAPDH, UBC, CSNK2A2, HTATSF1, CDC40, PAK1IP1, AP3D1
Column: wellcomeopenres-6-20390.nxml--All_samples; wellcomeopenres-6-20390.nxml--Heads; wellcomeopenres-6-20390.nxml--Whole_embryos

Genes (9): AP3D1, UBC, HTATSF1, ACTB, PAK1IP1, CDC40, SDHA, CSNK2A2, CYC1
Column: wellcomeopenres-6-20390.nxml--Embryos

Genes (11): PAK1IP1, GAPDH, UBC, ACTB, CDC40, CYC1, AP3D1, HPRT1, SDHA, CSNK2A2, HTATSF1
Column: wellcomeopenres-6-20390.nxml--Forelimbs

Paper: PMC9024131
